Paper: PMC9929475
Gene lists read by software from the paper's tables and supplementary files (Rummagene). Names were converted to human gene symbols, whatever the organism studied; row order is not kept.

Column: main.nxml--Unnamed_3
Caption: GPS coordinates in the location description for the HD1–10 and PL1–10 are provided in **Table 1**  GPS descriptions of survey sites in LSAs and HSAsLocationHD1HD2HD3HD4HD5HD6HD7HD8HD9HD10
Genes (8): HDAC5, HDAC9, HDAC4, HDAC3, HDAC8, HDAC6, HDAC10, HDAC2
